Paper: PMC5954991
Gene lists read by software from the paper's tables and supplementary files (Rummagene). Names were converted to human gene symbols, whatever the organism studied; row order is not kept.

Column: v1.xml-Table_2-Genea
Genes (10): EPHA1, CD33, IL1A, APOE, IL1B, MS4A6A, CLU, MS4A4E, ABCA7, CR1
